Paper: PMC3038977 (part 1 of 3)
Source: Rummagene, which extracts columns of genes from supplementary tables. Genes are given as human symbols even where the study used another organism, and not in the table's order.

Column: 1471-2407-11-30-S5.TXT--name
Caption: or grown to high density. The Venn diagram summarizes the statistically significant (P = 1×10-**5**)  Additional file 5The ChIP-on-chip results obtained using estrogen-deprived then beta-estradiol stimulated cells and antibody 1493 (tab-delimited text file)  Click here for file
Genes (2299): A2M, A2ML1, AARS2, ABCA12, ABCA5, ABCA8, ABCA9, ABCB10, ABCB4, ABCB5, ABCB7, ABCC10, ABCF1, ABCF3, ABHD12B, ABHD3, ACE2, ACO1, ACO2, ACOT9, ACP3, ACSL5, ACSM2B, ACTA2, ACTL6A, ACTL8, ACTR3, ACTR3B, ACTR3C, ACTR5, ACTRT3, ACVR1B, ADAD2, ADAM29, ADAM30, ADAMTS15, ADAMTS16, ADAMTS19, ADAMTS4, ADAMTS8, ADAMTS9, ADAR, ADAT1, ADCK5, ADCY9, ADGRA3, ADGRF1, ADGRF4, ADGRL4, ADIPOQ, ADO, ADORA2B, ADPRM, ADTRP, AFF2, AFM, AFP, AGAP4, AGAP5, AGAP9, AGBL3, AGK, AGMO, AGPAT3, AGPS, AGTR1, AGXT, AHRR, AIFM2, AIG1, AKAP1, AKAP13, AKAP17A, AKAP19, AKIP1, AKIRIN2, AKR1B10, ALG10, ALG14, ALG2, ALPK3, AMER1, AMER3, AMIGO1, AMOTL1, AMOTL2, AMT, AMY1B, ANAPC15, ANAPC4, ANGPTL2, ANKK1, ANKRD40CL, ANKRD49, ANKRD52, ANKRD60, ANKRD62, ANO3, ANO5, ANP32E, ANTXR1, AOPEP, AP1G1, AP3M1, AP3M2, AP3S2, APCDD1, APOA1, APP, AQP9, AREG, ARF3, ARF4, ARFRP1, ARHGAP17, ARHGAP18, ARHGAP20, ARHGAP28, ARHGEF12, ARHGEF33, ARHGEF35, ARHGEF39, ARHGEF7, ARK2C, ARL13A, ARL15, ARL6, ARMCX1, ARMCX5, ARPC5, ARPC5L, ARPP19, ARPP21, ARSI, ARV1, ASAP1, ASAP2, ASAP3, ASB12, ASB17, ASB18, ASCL1, ASH1L, ASIC2, ASTE1, ASTN2, ASXL1, ATAD1, ATF2, ATF5, ATG4C, ATG7, ATL1, ATP10D, ATP11B, ATP12A, ATP13A4, ATP13A5, ATP2B1, ATP5IF1, ATP6V1B1, ATP6V1G3, ATP8B4, ATR, AUTS2, AVPI1, AWAT1, B3GALNT2, B3GLCT, B3GNT6, B4GALT4, BACH2, BAG5, BAMBI, BASP1, BCAP31, BCDIN3D, BCL10, BCL11A, BCL11B, BCL2L1, BCL2L11, BCL2L13, BCL2L15, BCL6, BDH2, BDKRB1, BDNF, BDP1, BEND3, BEND5, BHLHE22, BICD1, BLMH, BLOC1S2, BLOC1S6, BLTP1, BLTP2, BMAL1, BMP4, BNIP3L, BNIPL, BOD1L1, BORCS5, BPIFA2, BPIFB3, BPIFC, BPNT2, BRCC3, BRD1, BRF2, BRMS1L, BRS3, BSDC1, BST1, BTG2, BTG3, BTK, BTN2A1, BTN2A2, BTN3A2, BTRC, BUB1, BUD31, C10orf67, C10orf88, C14orf39, C15orf40, C16orf86, C16orf90, C1GALT1, C1QTNF2, C1QTNF4, C1R, C1S, C1orf198, C1orf56, C22orf31, C2orf66, C5orf34, C7orf25, C8A, C8orf34, C8orf76, C9, C9orf43, CA10, CAB39, CAB39L, CABIN1, CABS1, CACHD1, CACNB4, CADM3, CALB2, CALCR, CALHM4, CALN1, CAMK1G, CAMKK1, CAMKMT, CAND1, CANT1, CAPN13, CAPZA3, CARD14, CARD16, CARD8, CARF, CARMIL1, CARMIL3, CASC3, CASP2, CASQ1, CASR, CASS4, CATSPERT, CAVIN2, CBLB, CBLIF, CBX2, CBX3, CBY2, CCBE1, CCDC120, CCDC126, CCDC150, CCDC190, CCDC191, CCDC196, CCDC28A, CCDC34, CCDC38, CCDC6, CCDC80, CCDC89, CCDC90B, CCDC91, CCDC92, CCIN, CCL11, CCL17, CCL21, CCND2, CCNP, CCNT1, CCR9, CCT6B, CCT8, CD163, CD1A, CD1B, CD207, CD274, CD28, CD36, CD63, CD69, CD86, CDC27, CDC42, CDC42EP4, CDC42SE2, CDC50A, CDC7, CDCA2, CDCA3, CDH10, CDH11, CDH12, CDH17, CDH19, CDH23, CDH4, CDH6, CDK1, CDK16, CDK4, CDK5RAP1, CDK8, CDKAL1, CDKL5, CDKN2AIP, CDX4, CDYL, CEACAM18, CEBPG, CELF2, CEMIP, CEP112, CEP126, CEP128, CEP170, CEP72, CEP76, CEP78, CEP97, CER1, CETN1, CETN3, CFAP144, CFAP418, CFAP44, CFAP58, CFTR, CGNL1, CHD1L, CHD4, CHD6, CHL1, CHMP2B, CHMP5, CHPF2, CHST2, CHST4, CHST9, CHTF8, CHURC1-FNTB, CIB1, CIBAR1, CIITA, CILP, CKAP5, CLC, CLCA4, CLCC1, CLDN1, CLDN11, CLDN14, CLDN17, CLDN2, CLDN7, CLEC14A, CLEC2A, CLEC3A, CLEC4E, CLEC4G, CLEC9A, CLIP4, CLNK, CLOCK, CLP1, CLTA, CLTB, CLTRN, CLUL1, CMSS1, CMTM7, CMYA5, CNKSR2, CNOT1, CNOT2, CNOT4, CNPY1, CNTLN, CNTN4, CNTNAP2, CNTNAP4, CNTNAP5, CNTROB, COA1, COG3, COL14A1, COL1A1, COL1A2, COL4A1, COL5A2, COL9A1, COLEC10, COMMD1, COMMD7, COMT, COPS7B, CORO2B, CORO6, COX17, COX4I1, COX7A2, COX7B2, CP, CPLX4, CPNE1, CPO, CPS1, CPT2, CR1L, CRABP1, CREB1, CREB5, CREBL2, CREG2, CREM, CRHBP, CRHR1, CRISP2, CRLS1, CRMP1, CRP, CRYBB1, CRYBG3, CRYGB, CRYGD, CSDE1, CSHL1, CSMD1, CSRP3, CST11, CTBP2, CTH, CTNNAL1, CTNNB1, CTNNBL1, CTPS1, CTSH, CUL1, CUL4A, CUL4B, CWC15, CWC27, CWF19L2, CX3CR1, CXCL14, CXCL6, CXCR2, CYB561, CYLC2, CYLD, CYP1A1, CYP26B1, CYP2A7, CYP2D6, CYP3A5, CYP3A7, CYP4V2, CYP7A1, CYRIA, CYYR1, DAAM2, DAB2, DAD1, DAPK1, DAPP1, DAW1, DAXX, DBX1, DCAF13, DCAF16, DCAF4, DCC, DCHS1, DCT, DCTPP1, DCUN1D4, DCUN1D5, DDAH2, DDI1, DDIT4L, DDX18, DDX5, DDX50, DDX53, DDX6, DEAF1, DEFA1, DEFB104A, DEFB104B, DENND2C, DENND2D, DERL2, DHRS4L2, DHX15, DHX38, DIO2, DIPK1A, DKK2, DLGAP4, DLX3, DMAC2, DMTF1, DMXL2, DNAH14, DNAH6, DNAJB8, DNAJC13, DNAJC14, DNAJC6, DNASE1L3, DNER, DOCK2, DOK2, DOP1B, DORIP1, DPCD, DPH5, DPP10, DPP4, DPT, DPYSL3, DRC10, DRD5, DROSHA, DSEL, DSG1, DSP, DSTYK, DUSP23, DUSP3, DYNC1LI2, DYNLT2, DYRK1A, DYRK2, EDA, EDAR, EDEM1, EDEM3, EDRF1, EEF1A1, EFCAB11, EFCAB12, EFCAB7, EFCAB9, EFNA3, EGF, EGFL6, EHBP1, EHD4, EIF4EBP2, ELAPOR1, ELAVL4, ELK1, ELMOD2, ELOB, ELOVL6, ELSPBP1, EMB, EMC1, EMC2, EMC8, EML4, EML6, EN1, ENDOD1, ENO4, ENPP4, ENPP5, ENTHD1, ENTREP1, ENY2, EOLA1, EOLA2, EP300, EP400, EPB41L2, EPHA1, EPHA10, EPHA5, EPHA7, EPHB6, EPHX1, EPN1, EPRS1, EPS8L1, ERAL1, ERAP1, ERBIN, ERCC5, ERG, ERICH1, ERLEC1, ERMARD, ESRRG, ETFRF1, EVL, EXD2, EXOC2, EXOC6B, EXOC7, EXOSC9, EXTL2, F13A1, F2, FAAH2, FAAP20, FABP3, FAM124A, FAM135B, FAM149A, FAM194C, FAM20C, FAM219B, FAM3B, FAM78B, FAM81B, FANCD2, FANK1, FAP, FARP1, FAT1, FAT2, FBF1, FBH1, FBP1, FBP2, FBXL14, FBXL17, FBXO30, FBXO32, FBXW10, FBXW11, FBXW2, FBXW7, FCAR, FCGR3A, FCGR3B, FCHSD2, FCRL2, FDCSP, FEM1C, FGB, FGD4, FGF5, FGF6, FGF9, FGFBP1, FGFBP2, FGFR2, FGGY, FGL2, FHIT, FHOD1, FILIP1, FIRRM, FKBP14, FLAD1, FLRT2, FMN2, FMNL3, FNDC1, FNDC3A, FOXA2, FOXJ2, FOXK2, FOXN2, FOXN3, FOXO3, FOXP3, FOXRED2, FPR3, FREM3, FRMD4B, FRS3, FSAF1, FSTL4, FTHL17, FUBP1, FUBP3, FUNDC1, FUOM, FUT4, FUT9, FUZ, FXYD5, FXYD6, FYN, G6PC2, G6PD, GAB2, GAB4, GABRA1, GABRA3, GABRG1, GAL3ST1, GAL3ST3, GALNT1, GALNT10, GALNT18, GALNTL5, GAPT, GARIN1A, GARNL3, GAS6, GATA2, GATA6, GATB, GBA2, GBP1, GBP5, GCM1, GCNA, GCOM1, GCSAM, GDPD2, GDPD4, GEMIN8, GFOD2, GHITM, GHR, GIMAP5, GIMAP7, GJB2, GJD2, GK, GK2, GLG1, GLI3, GLIPR1, GLRA1, GLRA3, GLUD1, GNAI3, GNAS, GNAZ, GNB3, GNB4, GNL1, GNRH2, GOLGA4, GOLGA6A, GOLGA6C, GOLGA6D, GOLGA6L4, GOLGA7B, GOLGA8A, GOLGA8G, GOLIM4, GOT1, GP5, GPBP1, GPHB5, GPR101, GPR108, GPR119, GPR135, GPR137C, GPR15LG, GPR174, GPR183, GPR45, GPR6, GPR87, GPRIN2, GRAMD1A, GREM1, GRHL1, GRIA3, GRIK1, GRK2, GRPEL2, GRPR, GSAP, GSDMB, GSDMC, GSG1L, GSK3B, GSPT1, GSS, GSTM2, GSX2, GTF2B, GTF2H2, GTF2H2C, GTPBP1, GTPBP2, GTPBP8, GTSF1, GUCY1A1, GXYLT1, GZMA, H2AC21, H2BC1, H2BC12, H3-3B, H4C16, HACD4, HAO2, HAT1, HBG2, HCFC1R1, HCLS1, HDGFL3, HDX, HEATR5B, HEBP1, HECTD4, HEPACAM2, HEXA, HEY1, HHIP, HIGD1C, HILPDA, HIPK3, HIVEP2, HJURP, HK1, HMGB4, HMGCL, HMGCR, HMGCS2, HNRNPA0, HNRNPA1, HNRNPA3, HNRNPUL1, HOPX, HOXB2, HP1BP3, HPGDS, HRG, HRH2, HRH4, HS3ST2, HSD17B6, HSPB3, HTN1, HTN3, HTR1D, HVCN1, HYI, IBTK, IDH3A, IDI2, IDNK, IDS, IER5L, IFNAR1, IFNE, IFNK, IFNL3, IFNLR1, IFT140, IFT57, IGF1, IGFBP5, IGFL3, IGSF10, IGSF3, IKZF5, IL13RA2, IL16, IL17RD, IL18BP, IL1A, IL36R, IL5RA, IMPDH2, ING2, ING4, INO80C, INPP5A, INPPL1, INTS3, IP6K2, IQCH, IQUB, IRAK3, IRF1, IRF6, IRS4, IRX3, IRX6, ISCA2, ISOC1, ITFG2, ITGA5, ITGA8, ITGB1BP2, ITGB6, ITLN1, ITM2A, ITPRID2, ITPRIP, JAK2, JMJD1C, JPT2, JRKL, JTB, KAT6A, KAT7, KATNBL1, KCNA1, KCNA4, KCNA5, KCNB2, KCND3, KCNE2, KCNG2, KCNG4, KCNH1, KCNH8, KCNJ13, KCNJ16, KCNJ2, KCNJ8, KCNK13, KCNK16, KCNK3, KCNMA1, KCNMB1, KCTD11, KCTD6, KCTD9, KDM5B, KDM6A, KDM8, KEL, KIAA1549L, KIF13B, KIF26A, KIF2A, KIFBP, KIR2DS4, KIT, KITLG, KLC4, KLF4, KLF7, KLHDC10, KLHL3, KLK6, KLRC1, KLRC4, KLRD1, KLRG2, KMT2E, KMT5B, KRABD2, KRIT1, KRT1, KRT10, KRT18, KRT26, KRT3, KRT31, KRT35, KRT8, KRT83, KRTAP1-1, KRTAP11-1, KRTAP19-5, KRTAP20-4, KRTAP21-1, KRTAP23-1, KRTAP4-8, KRTAP5-2, KRTAP9-3, LAMB2, LAMC2, LAMTOR1, LANCL3, LAPTM5, LARP1, LAX1, LBX1, LCE5A, LDHAL6A, LDHAL6B, LDHB, LDLRAD3, LEF1, LEFTY2, LEMD2, LGALS14, LGALS8, LGALSL, LHX2, LHX6, LILRA1, LILRB1, LIMCH1, LIMD2, LIN7C, LINGO1, LINGO2, LIPH, LIX1, LMBRD2, LMCD1, LMNTD1, LMO2, LMOD1, LMOD2, LMX1A, LOC124900286, LOC124903372, LONRF3, LOXHD1, LPA, LPCAT2, LRATD2, LRFN4, LRP1, LRP11, LRRC18, LRRC19, LRRC37A3, LRRC4, LRRC66, LRRC69, LRRC71, LRRC8B, LRRC8C, LRRIQ1, LRRTM2, LRRTM3, LRTM1, LRTM2, LRTM3, LSM3, LSM5, LSM7, LY86, LYPD1, LYPLAL1, LYRM1, LYSMD3, LZTFL1, M1AP, M6PR, MAB21L3, MACIR, MACROD2, MAD2L1, MAF, MAFF, MAGEB16, MAGEB17, MAGEB18, MAGEE1, MAGI3, MAGOH, MAML2, MANBA, MANEA, MANEAL, MAP2K5, MAP3K4, MAP6D1, MAP7D3, MAPK1, MAPK7, MAPRE1, MAPT, MARCHF11, MAS1, MAT2A, MAT2B, MATCAP2, MATN1, MB, MBD3L1, MBD5, MCFD2, MCM4, MCMBP, MCOLN3, MCRS1, MCTP2, MED10, MED12, MED14, MED20, MED23, MED24, MED7, MEDAG, MEF2A, MEF2C, MEN1, MESD, METTL16, METTL21C, METTL2B, METTL3, MFAP3L, MFAP4, MFN2, MGAT4A, MGAT4C, MGAT5B, MGP, MICAL1, MICOS10, MICU1, MID1IP1, MID2, MIGA2, MINDY2, MINPP1, MIS12, MKKS, MLH3, MMP16, MMP3, MMP8, MOAP1, MOB3C, MOCOS, MOCS1, MPHOSPH10, MPP4, MPZL1, MPZL2, MRGPRG, MRGPRX1, MRNIP, MROH1, MRPL13, MRPL14, MRPL32, MRPL42, MRPS25, MRPS28, MRPS30, MRPS31, MRRF, MRS2, MS4A7, MSANTD4, MSI2, MSMO1, MSRB2, MSS51, MST1, MT2A, MTA2, MTBP, MTERF1, MTFMT, MTFR1L, MTHFR, MTM1, MUC13, MUSK, MX1, MXD3, MYB, MYBPC1, MYCT1, MYF5, MYF6, MYH1, MYL12A, MYL12B, MYL6B, MYLK2, MYO18B, MYO3A, MYOM1, MYOZ2, MYOZ3, MYPN, MZB1, N4BP1, NAA25, NAA60, NALCN, NANOG, NANP, NAP1L5, NAPEPLD, NBAS, NCAM2, NCAPG, NCAPG2, NCAPH, NCBP2, NCBP3, NCF2, NCKIPSD, NCS1, NDEL1, NDRG1, NDUFA5, NDUFAF4, NDUFAF7, NDUFB2, NDUFB9, NDUFS1, NDUFS6, NDUFS8, NEIL2, NEK2, NELFE, NETO2, NEURL1, NEUROD4, NEUROD6, NEUROG1, NEXMIF, NFASC, NFKBIA, NFRKB, NGLY1, NGRN, NHLRC3, NHSL1, NIPBL, NIT1, NLRP1, NMBR, NMD3, NME9, NNMT, NNT, NODAL, NOL10, NOL6, NOLC1, NOS1AP, NOSIP, NPAP1, NPFFR2, NPHP3, NPIPB12, NPL, NPTN, NR1H4, NR2E1, NR6A1, NRAP, NREP, NRF1, NRG3, NRIP1, NRK, NRN1L, NRP1, NRROS, NRSN1, NRXN2, NRXN3, NSD1, NSG2, NTAN1, NTM, NTN4, NUB1, NUBPL, NUP210L, NUP93, NXPE3, NXPE4, NXT2, OAS1, OAZ2, OBP2A, OBSL1, OCM, OCM2, OCSTAMP, ODAPH, OGN, OLFML2B, OLIG1, OLIG3, OMD, ONECUT1, OOSP2, OPHN1, OPN1LW, OPRM1, OR10A7, OR10AD1, OR10G3, OR10J5, OR10V1, OR11H1, OR11H4, OR11H6, OR12D3, OR13C3, OR13C8, OR13C9, OR13D1, OR13F1, OR14J1, OR1A2, OR1G1, OR1J1, OR1L6, OR1L8, OR1R1, OR2A1, OR2A14, OR2A2, OR2A25, OR2A4, OR2A42, OR2A5, OR2AG2, OR2D2, OR2F1, OR2M4, OR2Y1, OR4C12, OR4C15, OR4C46, OR4C5, OR4D11, OR4D6, OR4K13, OR4M2B, OR4P4, OR4S1, OR4S2, OR4X1, OR4X2, OR51E1, OR51F2, OR51G2, OR51T1, OR51V1, OR52A5, OR52B6, OR52E4, OR52K1, OR52L1, OR52W1, OR5A1, OR5I1, OR5J2, OR6A2, OR7C1, OR8B8, OR9G4, OR9I1, OR9Q2, ORMDL2, ORMDL3, OSBPL3, OTOG, OTUB2, OTULIN, OTULINL, OVGP1, OXSM, P2RY1, P2RY10, P2RY12, PAAF1, PABIR2, PABPC1L, PABPC5, PACSIN1, PACSIN2, PAFAH1B1, PAGE1, PAICS, PANK3, PANX1, PAPSS1, PAPSS2, PARP15, PARVA, PARVB, PASK, PATL1, PAX1, PAX6, PAXBP1, PCBP2, PCDH11X, PCDH11Y, PCDH12, PCDHB1, PCDHB12, PCDHGA1, PCK1, PCM1, PCNX4, PCSK9, PDCL3, PDE1A, PDE4A, PDE6D, PDE6H, PDE8A, PDE8B, PDGFC, PDHX, PDIA5, PDLIM1, PDLIM3, PDPN, PEA15, PELI1, PEX19, PEX2, PEX26, PFDN4, PFDN5, PFKFB1, PFN4, PGBD1, PGPEP1L, PHAF1, PHC2, PHEX, PHKG2, PI15, PIAS1, PIGA, PIGM, PIGO, PIGX, PIK3AP1, PIK3R1, PIP4K2C, PITPNM3, PITX2, PITX3, PIWIL1, PKP3, PLA2G2D, PLA2G5, PLAAT1, PLAU, PLCB2, PLCH1, PLCL1, PLEK, PLEKHD1, PLEKHG2, PLEKHM2, PLIN1, PLN, PLP1, PLPP1, PLPP5, PLRG1, PLS3, PLXNA4, PLXNB3, PLXNC1, PMAIP1, PMP2, PMP22, PNKP, PNLDC1, PNOC, PNPLA4, PNPT1, POC1B, POLA1, POLD2, POLDIP2, POLE4, POLR1C, POLR1E, POLR2C, POLR2D, POPDC3, POU2AF2, POU5F1B, POU6F2, PPA2, PPFIA4, PPHLN1, PPIA, PPIB, PPM1A, PPM1D, PPM1K, PPP1R2, PPP2CA, PPP2R2D, PPP2R3A, PPP2R5D, PPP4C, PPP4R3A, PQBP1, PRAMEF1, PRB3, PRDM1, PRDM10, PRDM11, PRDM2, PRDM6, PRELID3B, PREPL, PREX2, PRICKLE1, PRKAB1, PRKAG2, PRKCQ, PRKD1, PRKD3, PRLH, PRMT2, PRMT2IP, PRMT3, PRNP, PROCA1, PROKR2, PROP1, PRR11, PRR14, PRR14L, PRR18, PRR23A, PRR23B, PRR5, PRRG1, PRSS12, PRSS54, PRTFDC1, PRXL2A, PSD3, PSIP1, PSMA5, PSMB7, PSMC2, PSMD13, PSME3, PSMF1, PTER, PTGER3, PTGES, PTGIR, PTPN11, PTPN20, PTPN3, PTPRB, PTPRQ, PTPRR, PUM2, PWWP3B, PYM1, QTRT1, RAB11FIP3, RAB1A, RAB29, RAB38, RAB3IL1, RAB41, RAB6C, RAB9A, RAB9B, RAD50, RAG1, RAG2, RALGAPA2, RALY, RAMP3, RANBP2, RANBP3L, RAP1GAP, RAP2C, RAPGEF2, RASAL2, RASGRP3, RASL11A, RASSF4, RAVER2, RBM26, RBM6, RBMXL3, RCAN1, RCBTB1, RCBTB2, RCN2, RCOR1, RECQL, REEP2, REEP3, REG1A, REG3G, REL, RERG, RFESD, RFPL2, RFX3, RFX6, RGMB, RGN, RGPD3, RGPD5, RGPD6, RGS10, RGS17, RGS22, RGS5, RGS6, RHOBTB2, RHOXF2, RHOXF2B, RICTOR, RILPL1, RING1, RIOK1, RIPK2, RMDN1, RMDN2, RNASE2, RNASEH2B, RNF128, RNF133, RNF167, RNF43, RNF7, RNMT, ROBO3, ROCK1, ROPN1, ROPN1B, RPGR, RPIA, RPL34, RPL35A, RPL37A, RPL6, RPL9, RPP30, RPS17, RPS20, RPS25, RPS4X, RPS6KA3, RPS6KA5, RPS6KC1, RPUSD4, RRAGB, RRM2B, RRN3, RSL1D1, RSL24D1, RSPH10B, RSPH10B2, RSRC2, RTCA, RTL6, RTP1, RTRAF, RUNX1, RWDD2A, RWDD2B, RWDD3, RXFP1, RXRG, RYBP, RYK, S100A7, S100Z, S1PR3, S1PR4, SAAL1, SAGE1, SAMD3, SAMTOR, SAR1A, SARDH, SAXO2, SC5D, SCEL, SCGB1D2, SCML1, SCN3A, SCYL1, SDC4, SDCBP, SDHAF4, SDK2, SEC11C, SEC16A, SEMA3E, SEMA3F, SEMA4C, SEMA4F, SEMA4G, SEMA6A, SEMG1, SEPHS1, SEPTIN6, SERF1A, SERF1B, SERPINA12, SERPINA9, SERPINB13, SESN3, SESTD1, SETX, SEZ6L, SFRP2, SFT2D2, SGCD, SGK1, SGK2, SH3BGRL3, SH3BP4, SH3GL3, SH3YL1, SHE, SHFL, SIDT2, SIGLEC1, SIGLEC8, SIKE1, SIN3A, SIVA1, SIX3, SKIC8, SLA2, SLAIN1, SLAIN2, SLAMF1, SLC10A2, SLC10A7, SLC13A1, SLC13A3, SLC13A4, SLC14A1, SLC15A1, SLC15A4, SLC16A10, SLC17A1, SLC1A3, SLC1A6, SLC20A1, SLC22A13, SLC22A8, SLC22A9, SLC23A2, SLC25A18, SLC25A28, SLC25A46, SLC2A1, SLC2A14, SLC2A9, SLC30A5, SLC32A1, SLC34A2, SLC35B2, SLC35D4, SLC37A2, SLC37A4, SLC38A2, SLC38A8, SLC39A11, SLC39A2, SLC39A9, SLC41A2, SLC43A3, SLC45A3, SLC46A3, SLC4A10, SLC50A1, SLC5A11, SLC5A9, SLC6A11, SLC6A18, SLC6A2, SLC6A20, SLC6A4, SLC7A14, SLC8B1, SLC9A9, SLC9C2, SLC9D1, SLCO1B1, SLITRK2, SLX1A, SLX1B, SMAD4, SMAD7, SMAD9, SMARCA2, SMC5, SMCO3, SMG6, SMG7, SMPD2, SMPD3, SMR3A, SMR3B, SMU1, SMUG1, SMYD5, SNIP1, SNRPA1, SNTB1, SNX14, SNX22, SNX24, SNX31, SOCS3, SOFU1, SOWAHC, SOX6, SP3, SP8, SPA17, SPACA1, SPATA1, SPATA2, SPATA24, SPATA6, SPDL1, SPDYE3, SPECC1L, SPIN4, SPINK7, SPOUT1, SPP1, SPRR2D, SPX, SRD5A1, SREK1, SRPRB, SRPX2, SRRM4, SRSF11, SRSF3, SS18L1, SSX7, ST3GAL4, ST8SIA2, STAC3, STAG1, STARD13, STARD3NL, STARD5, STAT1, STATH, STEAP4, STIM2, STIMATE, STIP1, STK17B, STK24, STK32B, STK38L, STK40, STRN, STRN4, STT3A, STT3B, STYXL2, SUCLG1, SUGT1, SULF1, SULT1B1, SUOX, SUPT3H, SUV39H1, SVIL, SYNCRIP, SYNJ2BP, SYNPR, SYT1, SYT10, SYT13, SYT14, SYT7, SYTL3, TAAR5, TAAR8, TAB3, TAF10, TAF12, TAF1D, TAF1L, TAF2, TANK, TAOK2, TAOK3, TARS2, TAS2R1, TAS2R13, TAS2R40, TAS2R7, TAS2R8, TASOR, TBC1D1, TBC1D10B, TBC1D23, TBCK, TBPL1, TBX20, TBX22, TBX4, TCAF2, TCEA3, TCF15, TCF7, TCHH, TCIM, TCL1A, TCOF1, TCP11L2, TDO2, TDP2, TEAD3, TENM1, TENT4A, TERF2, TERT, TESPA1, TET3, TEX264, TFAP2B, TFDP3, TFG, TFPI, TG, TGM2, TGM4, THAP2, THAP5, THBD, THBS2, THNSL1, THSD1, THUMPD1, THUMPD2, TIA1, TIGAR, TIMM8A, TIMMDC1, TIPRL, TJP2, TKFC, TLCD3A, TLCD5, TLK2, TLL2, TLR3, TLR4, TLX3, TM4SF18, TM6SF1, TM9SF3, TMA16, TMBIM6, TMCC2, TMED5, TMEM102, TMEM11, TMEM125, TMEM144, TMEM14B, TMEM150A, TMEM168, TMEM177, TMEM179B, TMEM18, TMEM31, TMEM68, TMEM9, TMOD1, TMOD4, TMSB15A, TMSB15B, TMTC2, TMX3, TNC, TNFRSF1A, TNFRSF1B, TNFRSF9, TNFSF15, TNFSF18, TNIP3, TNKS, TNN, TNPO1, TNS2, TOGARAM1, TOMM34, TOX3, TP53INP1, TPM4, TPO, TPRA1, TPSD1, TRAF3IP3, TRAF4, TRAK1, TRAM1L1, TRAM2, TRAPPC2, TRDMT1, TRDN, TRHR, TRIM10, TRIM38, TRIM4, TRIM45, TRIM49, TRIM49B, TRIM49C, TRIM50, TRIM51G, TRIM64, TRIM64B, TRIM64C, TRIM67, TRIM71, TRIM73, TRIO, TRIP13, TRIT1, TRMT1L, TRMT5, TRMT61A, TRPC5, TSFM, TSGA10, TSHB, TSHZ3, TSLP, TSN, TSNAX, TSPAN3, TSPAN7, TSPYL6, TTC1, TTC12, TTC14, TTC36, TTC39B, TTF1, TTF2, TTI1, TTK, TTN, TUB, TUBA3E, TULP3, TXNDC11, TXNDC2, TXNRD3, UACA, UBB, UBE2A, UBE2C, UBE2Q1, UBE2Q2, UBE2S, UBE4B, UBL7, UBR4, UBTD1, UBXN10, UCHL1, UCP1, UFM1, UGDH, UGGT2, ULK3, UNC119B, UNC80, UNK, UPP1, UQCRQ, UROS, USF1, USP11, USP16, USP32, USP36, USP4, USP40, USP49, USPL1, UTP15, UTP4, VANGL1, VARS2, VAV2, VAV3, VAX2, VCP, VCX2, VCX3A, VEGFA, VGF, VGLL3, VIP, VIPAS39, VIPR1, VIT, VKORC1L1, VN1R1, VNN2, VPS13B, VPS26A, VPS41, VPS45, VPS8, VWA2, VWA5B1, VWC2L, VXN, WASHC1, WASL, WDFY1, WDR26, WDR3, WDR64, WDR77, WDR88, WDR91, WEE1, WHRN, WLS, WNT9A, WRAP73, WTAP, WWP1, XAGE3, XIRP2, XKR8, XPO7, XPOT, XRCC4, XRCC5, YES1, YIPF7, YOD1, YPEL5, YWHAE, YY1AP1, ZAR1, ZBTB1, ZBTB18, ZBTB20, ZBTB21, ZBTB24, ZBTB26, ZBTB35, ZBTB40, ZBTB49, ZC2HC1A, ZC2HC1B, ZC3H12D, ZC3HAV1L, ZCCHC10, ZCCHC18, ZCCHC2, ZCCHC24, ZDHHC1, ZDHHC12, ZDHHC17, ZDHHC23, ZDHHC5, ZEB2, ZFAND3, ZFHX3, ZFP64, ZFPM2, ZFX, ZG16, ZHX1, ZMAT2, ZMAT3, ZMYM6, ZMYND8, ZNF106, ZNF135, ZNF14, ZNF155, ZNF18, ZNF180, ZNF184, ZNF189, ZNF202, ZNF208, ZNF215, ZNF230, ZNF232, ZNF236, ZNF256, ZNF266, ZNF277, ZNF280C, ZNF286A, ZNF311, ZNF322, ZNF335, ZNF33A, ZNF343, ZNF365, ZNF366, ZNF382, ZNF391, ZNF420, ZNF428, ZNF44, ZNF441, ZNF444, ZNF454, ZNF462, ZNF468, ZNF471, ZNF502, ZNF510, ZNF516, ZNF518B, ZNF519, ZNF521, ZNF546, ZNF560, ZNF563, ZNF570, ZNF576, ZNF577, ZNF609, ZNF618, ZNF622, ZNF623, ZNF624, ZNF626, ZNF628, ZNF630, ZNF646, ZNF655, ZNF662, ZNF687, ZNF691, ZNF696, ZNF701, ZNF705B, ZNF705D, ZNF730, ZNF750, ZNF75A, ZNF789, ZNF80, ZNF804B, ZNF827, ZNF852, ZNG1B, ZNG1E, ZRANB1, ZSCAN23, ZSCAN29, ZSWIM1, ZSWIM2, ZSWIM3, ZW10, ZZZ3
